Paper: PMC12363384 (part 11 of 22)
Gene lists read by software from the paper's tables and supplementary files (Rummagene). Names were converted to human gene symbols, whatever the organism studied; row order is not kept.

Column: FSB2-39-e70951-s005.xlsx-DS4_16-Unnamed_1
Genes (2439): A1BG, A2M, AAK1, AAMDC, AARS1, AARSD1, ABAT, ABCE1, ABCF1, ABHD10, ABHD11, ABHD14B, ABHD6, ABI1, ABI3BP, ABRACL, ABRAXAS2, ACAA1, ACAA2, ACAD11, ACAD9, ACADVL, ACAN, ACAT1, ACAT2, ACE, ACE2, ACHE, ACLY, ACO1, ACO2, ACOX1, ACP1, ACSF2, ACSL4, ACSL6, ACSS2, ACSS3, ACTA2, ACTG1, ACTN1, ACTN4, ACTR10, ACTR1A, ACTR1B, ACTR2, ACTR3, ACY1, ADAM10, ADAM12, ADAMDEC1, ADAMTS1, ADAMTS13, ADAMTS4, ADAMTSL4, ADAR, ADD1, ADD2, ADGRE5, ADGRF5, ADGRL4, ADH5, ADK, ADPRH, ADPRS, ADRM1, ADSL, ADSS2, AEBP1, AFDN, AFG3L2, AFM, AFP, AGL, AGO2, AGRN, AGT, AHCY, AHCYL2, AHI1, AHNAK, AHSA1, AHSG, AHSP, AIF1, AIFM1, AIMP1, AIP, AK3, AKAP1, AKAP12, AKAP13, AKR1A1, AKR1B1, AKR1B10, AKT1, AKT2, ALAD, ALB, ALCAM, ALDH16A1, ALDH18A1, ALDH1A1, ALDH2, ALDH3A2, ALDH6A1, ALDH7A1, ALDH9A1, ALDOA, ALDOB, ALDOC, ALPL, ALYREF, AMACR, AMBP, AMH, AMPH, AMY2A, ANGPTL3, ANGPTL6, ANK2, ANK3, ANKFY1, ANKRD13A, ANKRD17, ANP32A, ANP32B, ANP32E, ANXA1, ANXA2, ANXA3, ANXA4, ANXA5, ANXA6, ANXA8, AOC3, AP1B1, AP1G1, AP1M2, AP1S1, AP2A2, AP2B1, AP3B1, AP3D1, AP3M1, APCS, APEH, APEX1, API5, APIP, APMAP, APOA1, APOA2, APOA4, APOB, APOC3, APOD, APOE, APOH, APOM, APP, APPL1, APRT, ARCN1, ARF3, ARF4, ARFGAP3, ARG1, ARGLU1, ARHGAP17, ARHGAP45, ARHGDIA, ARHGEF1, ARHGEF12, ARHGEF19, ARHGEF37, ARHGEF7, ARHGEF9, ARIH1, ARL1, ARL2, ARL2BP, ARL3, ARL6IP1, ARL6IP5, ARL8A, ARMC1, ARPC1B, ARPC2, ARPC3, ARPC4, ARPC5, ARPC5L, ARPP19, ARRB1, ARSA, ARSB, ASAH1, ASF1A, ASL, ASPH, ASPM, ASPN, ASPSCR1, ASRGL1, ASS1, ATF7IP2, ATG16L1, ATG3, ATG5, ATIC, ATOX1, ATP1A1, ATP1B1, ATP2A2, ATP2B4, ATP5F1A, ATP5F1B, ATP5F1C, ATP5F1D, ATP5IF1, ATP5ME, ATP5PB, ATP5PF, ATP5PO, ATP6AP1, ATP6V1A, ATP6V1C1, ATP6V1D, ATP6V1F, ATP6V1G1, ATXN10, ATXN2L, AXL, AZGP1, B4GALT1, B4GAT1, BABAM1, BAG2, BAG3, BAG5, BAK1, BANF1, BASP1, BAX, BAZ1A, BBS9, BCAM, BCAP29, BCAP31, BCAT1, BCL2L13, BCL7C, BCLAF1, BDH1, BDH2, BGN, BHMT, BLMH, BLOC1S2, BLVRA, BLVRB, BMP1, BOLA2B, BORCS5, BORCS6, BPHL, BRD4, BRI3BP, BROX, BTD, BTF3, BTF3L4, BUD31, BZW1, C1QA, C1QB, C1QBP, C1QC, C1QTNF3, C1R, C2, C3, C4A, C4BPA, C5, C6, C7, C8A, C8B, C9, CA1, CA2, CA8, CAB39L, CACNA2D1, CACYBP, CADM1, CALD1, CALR, CAMK2B, CAND1, CANX, CAP1, CAP2, CAPG, CAPN1, CAPN2, CAPN5, CAPNS1, CAPZA1, CAPZA2, CARHSP1, CARS1, CASC3, CASK, CASP3, CASP6, CASP7, CASTOR1, CAT, CAV1, CAVIN1, CAVIN3, CBFB, CBLN4, CBS, CBX1, CBX3, CC2D1A, CCAR1, CCAR2, CCDC110, CCDC124, CCDC171, CCDC22, CCDC25, CCDC43, CCDC6, CCDC93, CCL14, CCL2, CCS, CCT2, CCT3, CCT4, CCT5, CCT7, CCT8, CD14, CD163, CD177, CD276, CD2AP, CD300LG, CD34, CD44, CD47, CD55, CD58, CD59, CD5L, CD74, CD9, CD93, CD99, CDC37, CDC42, CDC42BPB, CDC5L, CDH1, CDH11, CDH13, CDH17, CDH19, CDH2, CDH5, CDH6, CDKN2AIP, CDR2L, CDSN, CDV3, CEACAM1, CELF2, CENPF, CENPV, CERT1, CFAP20, CFAP43, CFB, CFD, CFH, CFI, CFL1, CFP, CGREF1, CHAMP1, CHCHD3, CHCHD4, CHD4, CHERP, CHIA, CHKB, CHL1, CHMP2A, CHMP4A, CHMP4B, CHORDC1, CHST3, CIAPIN1, CILP2, CIRBP, CKAP4, CKB, CLASP1, CLCC1, CLEC11A, CLEC3B, CLIC1, CLIC4, CLIC6, CLIP2, CLMN, CLN5, CLTB, CLTC, CLU, CMAS, CMBL, CMPK1, CMTM6, CNBP, CNDP2, CNN1, CNN2, CNOT1, CNOT10, CNOT12, CNOT3, CNOT7, CNP, CNPY2, CNPY3, CNPY4, CNRIP1, CNST, CNTF, CNTN1, COA3, COA6, COL11A1, COL11A2, COL12A1, COL14A1, COL18A1, COL1A1, COL1A2, COL21A1, COL2A1, COL3A1, COL4A1, COL5A1, COL6A1, COL6A2, COL6A3, COLEC10, COLEC11, COMMD2, COMMD4, COMMD5, COMP, COPA, COPB2, COPE, COPG1, COPS2, COPS5, COPS6, COPS7A, COPS7B, COPS8, COPZ1, COPZ2, CORO1A, CORO1B, CORO1C, COTL1, COX15, COX4I1, COX5B, COX6A1, COX6B1, COX7A2L, COXFA4, CP, CPB2, CPN1, CPN2, CPNE1, CPPED1, CPQ, CPSF2, CPSF7, CPT1A, CPT2, CPXM1, CRABP1, CRBN, CREBBP, CREG1, CREM, CRIP2, CRIPT, CRISP3, CRK, CRKL, CRNKL1, CROT, CRPPA, CRTC1, CRYAB, CRYM, CS, CSAD, CSDE1, CSE1L, CSF1R, CSK, CSN1S1, CSN2, CSNK2B, CSPG4, CSRP1, CSRP2, CST3, CST6, CSTB, CSTF1, CSTF2, CTBP1, CTNNA1, CTNNB1, CTNNBL1, CTNND1, CTPS2, CTRB1, CTSA, CTSB, CTSC, CTSD, CTSL, CTSS, CTSZ, CTTN, CUL1, CUL2, CUL3, CUL4B, CUL5, CUTC, CWC15, CXCL2, CYB5A, CYB5B, CYB5R3, CYBB, CYBRD1, CYCS, CYFIP1, CYGB, CYP20A1, CYP27A1, CYP39A1, CYRIB, CYTL1, CZIB, DAB2, DAG1, DAP, DARS1, DAZAP1, DBI, DBN1, DCAF8, DCLK1, DCPH1, DCPS, DCTN1, DCTN2, DCTN3, DCTN4, DCTN5, DCTN6, DDAH1, DDAH2, DDB1, DDI2, DDX17, DDX21, DDX23, DDX28, DDX31, DDX39A, DDX39B, DDX3X, DDX41, DDX46, DDX6, DECR1, DEK, DENND4C, DENR, DES, DFFA, DGKA, DHRS1, DHRS11, DHRS4, DHRS7, DHX15, DHX30, DHX36, DHX9, DIABLO, DIAPH1, DKC1, DKK3, DLD, DLGAP4, DLST, DMD, DNAH8, DNAJA1, DNAJA4, DNAJB4, DNAJB6, DNAJC11, DNAJC3, DNAJC7, DNAJC8, DNAJC9, DNAL1, DNASE2, DNM1L, DNMT3A, DNPEP, DNPH1, DOCK7, DOCK9, DPCD, DPP3, DPP7, DPP9, DPY30, DPYD, DPYS, DPYSL3, DR1, DRG1, DRG2, DSC2, DSG1, DSG2, DSP, DST, DSTN, DTD1, DTNA, DUSP28, DUSP3, DYM, DYNC1H1, DYNC1LI1, DYNC1LI2, DYNLL1, DYNLL2, DYNLRB1, DYNLT3, ECH1, ECI2, EDF1, EEF1A1, EEF1B2, EEF1D, EEF1E1, EEF1G, EEF2, EFEMP1, EFEMP2, EFHD2, EFNB2, EGFR, EGLN1, EHD2, EIF2A, EIF2AK2, EIF2B1, EIF2S1, EIF2S3, EIF3A, EIF3C, EIF3D, EIF3E, EIF3G, EIF3H, EIF3I, EIF3J, EIF3L, EIF3M, EIF4A1, EIF4A2, EIF4A3, EIF5, EIF5A, EIF5B, EIF6, EIPR1, ELAVL1, ELOA, ELOB, ELOC, ELP1, ELP3, EMC8, EMILIN1, EMILIN3, EML1, EML2, EML3, ENAH, ENO1, ENO2, ENOPH1, ENOSF1, ENPP1, ENPP2, ENPP4, ENPP5, ENPP6, ENSA, EPB41L2, EPB41L3, EPCAM, EPHB3, EPHX1, EPHX2, EPPK1, EPRS1, EPS15, EPS15L1, ERAP1, ERAP2, ERC1, ERI3, ERLIN2, ERP27, ERP29, ERP44, ESD, ESYT2, ETF1, ETFA, EVL, EWSR1, EXOC7, EXOC8, EXOG, EXOSC6, EXOSC7, EXOSC9, EZR, F11, F11R, F12, F13A1, F13B, F2, F5, F7, F9, FABP1, FABP3, FABP5, FABP7, FADD, FAF2, FAHD2B, FAM107B, FAM120A, FAM120C, FAM151B, FAM174A, FAM184B, FAM20C, FAM3C, FAM50A, FAP, FARP1, FARSA, FARSB, FASN, FAT1, FBLN1, FBLN2, FBLN5, FBN1, FBXO22, FCGBP, FDFT1, FDPS, FERMT2, FERMT3, FETUB, FGA, FGB, FGD1, FGD5, FGFR1, FGG, FGL2, FH, FHL1, FHL2, FHL3, FKBP1A, FKBP1B, FKBP3, FKBP4, FKBP5, FKBP9, FLNA, FLNB, FLNC, FLRT2, FLT4, FMOD, FMR1, FN1, FNBP1, FNTA, FOLR1, FRG1, FRY, FSCN1, FST, FSTL1, FTH1, FUBP1, FUBP3, FUCA1, FXR1, FYCO1, G3BP1, G3BP2, G6PD, GAA, GABARAPL2, GABPB1, GALK1, GALK2, GALM, GAMT, GANAB, GAPDH, GARIN1B, GARS1, GART, GAS6, GATAD2A, GATD1, GBP1, GC, GCLC, GCN1, GDI1, GDI2, GEN1, GET3, GFPT1, GFRA2, GFUS, GGA1, GGA2, GGCT, GGH, GGPS1, GIPC1, GIPC2, GIT1, GLA, GLG1, GLIPR2, GLO1, GLOD4, GLRX, GLUD1, GLYR1, GM2A, GMDS, GMFB, GMPPA, GMPR2, GMPS, GNA11, GNAI2, GNAI3, GNAO1, GNAQ, GNAS, GNB2, GNB4, GNG10, GNG11, GNG12, GNG2, GNG5, GNL1, GNPDA1, GNPDA2, GNPNAT1, GNPTG, GNS, GOLGA2, GOLGA4, GOLGA5, GOLGB1, GOLM1, GOLM2, GORAB, GOSR1, GOSR2, GOT1, GP1BA, GP2, GPC1, GPD1L, GPI, GPLD1, GPS1, GPT2, GPX3, GRN, GRP, GRPEL1, GSDME, GSKIP, GSN, GSR, GSS, GSTA1, GSTA2, GSTA4, GSTM1, GSTM3, GSTM4, GSTT1, GTF2A2, GTF2F2, GTPBP4, GUCY2D, GUK1, GXYLT1, GYG1, H1-0, H1-1, H1-10, H1-4, H2BC21, HAAO, HABP2, HACD2, HADH, HAGH, HARS1, HBB, HCLS1, HDAC2, HDAC7, HDGF, HDGFL2, HDGFL3, HDHD2, HEBP2, HERC4, HEXA, HEXIM1, HGFAC, HGS, HIBADH, HIBCH, HIF1AN, HIKESHI, HINT1, HINT2, HK1, HMBS, HMCN1, HMGA1, HMGB1, HMGCL, HMGCS1, HMGN1, HMGN2, HMGN5, HMOX1, HMOX2, HNMT, HNRNPA1, HNRNPA2B1, HNRNPA3, HNRNPAB, HNRNPC, HNRNPD, HNRNPDL, HNRNPF, HNRNPH1, HNRNPH3, HNRNPK, HNRNPL, HNRNPLL, HNRNPM, HNRNPR, HNRNPU, HNRNPUL1, HNRNPUL2, HOOK3, HP, HP1BP3, HPCAL1, HPD, HPGD, HPX, HRG, HS1BP3, HSBP1, HSCB, HSD17B1, HSD17B10, HSD17B4, HSDL2, HSP90AA1, HSP90AB1, HSP90B1, HSPA1B, HSPA2, HSPA4, HSPA5, HSPA6, HSPA8, HSPA9, HSPB1, HSPB6, HSPB7, HSPD1, HSPE1, HSPG2, HSPH1, HTATIP2, HTATSF1, HTRA1, HYOU1, IAH1, IARS2, ICAM1, ICOSLG, IDH1, IDH2, IFIT3, IFIT5, IGBP1, IGDCC4, IGF2R, IGFBP1, IGFBP2, IGFBP3, IGFBP4, IGFBP5, IGFBP6, IGFBP7, IGL, IL18, IL6ST, ILF3, ILK, ILKAP, IMMT, IMPA1, IMPDH2, IMPG2, INIP, INO80D, INPP1, IPO4, IPO5, IPO7, IPO8, IPO9, IQGAP1, IRAG1, IRF2BP2, IRF3, ISCU, ISOC1, ISYNA1, ITGA2, ITGA6, ITGB1, ITGB4, ITIH1, ITIH2, ITIH3, ITIH4, ITPA, ITPKA, ITPKB, IVD, IWS1, JCHAIN, JPT2, JUP, KARS1, KCTD12, KDM1A, KGD4, KHDRBS1, KHK, KIAA1217, KIAA1958, KIF2A, KIT, KLC1, KLKB1, KNG1, KPLCE, KPNA3, KPNA4, KPNA6, KPNB1, KRT1, KRT10, KRT14, KRT17, KRT18, KRT19, KRT2, KRT25, KRT3, KRT31, KRT5, KRT6A, KRT7, KRT73, KRT74, KRT75, KRT83, KTN1, KYAT1, L3HYPDH, LAMA2, LAMA4, LAMA5, LAMB1, LAMC1, LAMP1, LAMP2, LAMTOR1, LAMTOR3, LAMTOR4, LAMTOR5, LANCL1, LANCL2, LAP3, LARP7, LARS1, LASP1, LBP, LBR, LCAT, LCMT1, LCP1, LDHA, LDHB, LEMD2, LETM1, LGALS1, LGALS3, LGALS3BP, LGALSL, LGMN, LIMA1, LIMS1, LIMS2, LIN7C, LIPG, LLGL1, LMAN1, LMAN2, LMCD1, LMNA, LMNB1, LMNB2, LONP1, LOX, LPP, LRBA, LRG1, LRIG3, LRP1, LRP2, LRPAP1, LRPPRC, LRRC47, LRRC57, LRRC59, LRRFIP1, LRRFIP2, LRRK1, LSAMP, LSM14A, LSM3, LSM4, LSM7, LSM8, LSP1, LTA4H, LTBP1, LTBP4, LUC7L, LUC7L2, LUC7L3, LUM, LXN, LY6G6C, LYAR, LYPLAL1, LYZ, LZTFL1, MACF1, MACROH2A1, MACROH2A2, MAD1L1, MAGED2, MAGOHB, MAN1A1, MAN2B1, MAN2C1, MAP1A, MAP1B, MAP1LC3B, MAP1S, MAP2, MAP2K1, MAP2K2, MAP3K20, MAP4, MAP7, MAPDA, MAPK1, MAPK3, MAPK9, MAPRE1, MAPRE3, MARCKS, MARCKSL1, MARS1, MASP1, MASP2, MAT2A, MATR3, MB, MBL2, MBLAC1, MBNL1, MCCC2, MCM2, MCU, MDH1, MDH2, MDK, ME1, MECP2, MECR, MED26, MEF2D, MEGF10, MELTF, MEMO1, MEPCE, MERTK, MESD, METAP1, METAP2, METTL26, MFAP1, MFAP5, MFF, MGAM2, MGAT1, MGAT2, MGST3, MIA2, MIA3, MID1, MIEN1, MINDY1, MIX23, MMP2, MMRN2, MOB1A, MOB4, MOGS, MPI, MPP1, MPP7, MPRIP, MRC2, MRI1, MRPL12, MSH2, MSI2, MSN, MSRA, MSRB1, MSRB3, MST1, MT1A, MT1E, MT2A, MTA2, MTAP, MTARC2, MTDH, MTHFD1, MTPN, MTX1, MUSTN1, MVD, MVP, MXRA7, MXRA8, MYBBP1A, MYCBP, MYDGF, MYH10, MYH11, MYH14, MYH9, MYL6, MYL9, MYLK, MYO18B, MYO1B, MYO1C, MYO6, MYOC, MYOF, MYT1L, NAA10, NAA15, NAA25, NACA, NAE1, NAGA, NAGLU, NAMPT, NANS, NAP1L4, NAPA, NARS1, NASP, NAXE, NBEA, NCAM1, NCBP1, NCOA7, NDRG1, NDRG4, NDUFA6, NDUFB7, NDUFS5, NDUFS6, NDUFS8, NDUFV3, NECAP1, NECTIN1, NECTIN2, NEDD8, NEK9, NELFB, NELL2, NEO1, NES, NFIC, NFKB1, NHERF1, NHERF2, NHLRC3, NHP2, NIBAN1, NIBAN2, NID1, NID2, NIPSNAP3A, NIT2, NKTR, NKX2-2, NLE1, NLRP1, NME2, NME3, NMRAL1, NMT1, NOLC1, NONO, NOP14, NOP16, NOP2, NOP56, NOTCH1, NOTCH2, NOTCH3, NPC2, NPEPPS, NPL, NPLOC4, NPM1, NPNT, NPR3, NQO1, NQO2, NRAS, NRBP1, NRCAM, NRP1, NRP2, NSDHL, NSFL1C, NSUN2, NUBP1, NUCB1, NUCB2, NUCKS1, NUDC, NUDCD2, NUDCD3, NUDT1, NUDT14, NUDT15, NUDT16, NUDT21, NUDT3, NUDT5, NUDT9, NUMA1, NUP133, NUP37, NUP43, NUP50, NUP62, NUP88, NUP98, NUTF2, NXN, NXT2, OAF, OARD1, OAT, OCIAD2, ODF2, OGA, OGDH, OGFR, OGN, OIT3, OLA1, OLFML1, OLFML3, OMD, OPA1, ORM1, OSBP, OSBPL8, OSGEP, OSMR, OTUD6B, OXCT1, OXSR1, P4HB, PA2G4, PAAF1, PABPC1, PABPC4, PABPN1, PACS1, PACSIN2, PAF1, PAFAH1B1, PAICS, PAIP1, PAK2, PALLD, PALM, PALM2AKAP2, PANK4, PAPSS1, PARK7, PARN, PARP1, PARVA, PARVB, PAWR, PBDC1, PBXIP1, PC, PCBD1, PCBP1, PCBP2, PCCA, PCCB, PCDH1, PCDH12, PCDH18, PCDHGC3, PCID2, PCK2, PCMT1, PCNA, PCOLCE, PCP4L1, PCYOX1, PDAP1, PDCD10, PDCD7, PDE12, PDE2A, PDE5A, PDGFRB, PDHB, PDHX, PDIA3, PDIA6, PDLIM1, PDLIM3, PDS5A, PDS5B, PDXK, PDXP, PDZD11, PDZK1, PEA15, PEBP1, PEBP4, PEF1, PELP1, PENK, PEPD, PEX14, PEX19, PFAS, PFDN1, PFDN2, PFDN4, PFDN5, PFDN6, PFKFB2, PFKL, PFKM, PFKP, PFN1, PFN2, PGAM1, PGD, PGGT1B, PGK1, PGLYRP1, PGLYRP2, PGM1, PGM2, PGM2L1, PGM3, PGM5, PGP, PGR, PHB1, PHF2, PHGDH, PHYHD1, PI16, PIN4, PINLYP, PIP4P1, PITHD1, PITPNA, PITPNB, PITRM1, PKD2L2, PKM, PKP1, PLA2G15, PLA2G7, PLBD1, PLBD2, PLCD1, PLEC, PLEK, PLEKHA4, PLEKHA5, PLEKHO2, PLG, PLIN3, PLRG1, PLS1, PLS3, PLTP, PLVAP, PLXDC1, PLXDC2, PLXNB2, PML, PMPCA, PNN, PNP, POLR2A, POLR2C, POLR2E, POLR2F, POLR2G, POLR2H, PON1, POR, POSTN, PPA1, PPA2, PPARD, PPCS, PPFIA1, PPIA, PPIB, PPID, PPIL1, PPIL3, PPIL4, PPM1A, PPM1B, PPM1G, PPM1H, PPME1, PPP1CA, PPP1CB, PPP1CC, PPP1R12A, PPP1R14A, PPP1R18, PPP1R1B, PPP1R7, PPP1R8, PPP1R9B, PPP2CA, PPP2CB, PPP2R1A, PPP2R2A, PPP2R5A, PPP2R5E, PPP4C, PPP5C, PPP6C, PPWD1, PRDX1, PRDX2, PRDX3, PRDX4, PRDX5, PRDX6, PREB, PREP, PRG4, PRKACA, PRKACB, PRKAR2A, PRKAR2B, PRKCSH, PRKG1, PRMT5, PROC, PROCR, PRODH, PROS1, PRPF3, PRPF38A, PRPF4, PRPF40A, PRPF6, PRPF8, PRPS1, PRPS1L1, PRPS2, PRPSAP1, PRSS8, PRUNE2, PRXL2A, PSAP, PSAT1, PSIP1, PSMA1, PSMA2, PSMA3, PSMA4, PSMA5, PSMA6, PSMA7, PSMB1, PSMB2, PSMB3, PSMB4, PSMB5, PSMB6, PSMB7, PSMB8, PSMC2, PSMC4, PSMC5, PSMC6, PSMD10, PSMD12, PSMD2, PSMD3, PSMD5, PSMD6, PSMD7, PSMD8, PSMG1, PSPC1, PSPH, PTBP1, PTER, PTGDS, PTGES3, PTGFRN, PTGR1, PTGR2, PTGS2, PTK2, PTK7, PTMA, PTMS, PTP4A2, PTPA, PTPN1, PTPN11, PTPN2, PTPN23, PTPRD, PTPRF, PTPRK, PTPRS, PTPRU, PTRHD1, PTX3, PUF60, PURA, PURB, PUS3, PXDN, PYCARD, PYCR3, PYGB, PYGL, PYGM, QARS1, QDPR, QKI, QNG1, QPCT, QPRT, RAB10, RAB11B, RAB14, RAB18, RAB1A, RAB1B, RAB21, RAB22A, RAB25, RAB2A, RAB34, RAB5A, RAB5B, RAB6A, RAB7A, RAB8A, RAB8B, RABEP2, RABGAP1, RABGGTB, RABIF, RACK1, RAD21, RAD23B, RAD50, RAD54L, RAE1, RAI14, RALA, RALB, RAN, RANBP1, RANBP2, RANBP3, RAP1A, RAP1B, RAP2C, RARS1, RAVER1, RBBP4, RBBP5, RBBP7, RBM10, RBM12, RBM14, RBM15, RBM17, RBM22, RBM25, RBM3, RBM39, RBM4, RBM44, RBM47, RBM8A, RBP4, RBPMS, RBX1, RCC1, RCC2, RCN1, RCN3, RCOR1, RDH13, RDX, RECK, RELA, RELN, REPS1, RET, REV3L, RFTN1, RFX5, RGN, RGS10, RHOA, RHOG, RIDA, RNASE4, RNASET2, RNF114, RNF17, RNF213, RNF7, RNH1, RNMT, RNPEP, RNPS1, RO60, ROBO1, ROBO4, ROCK2, RP2, RPA2, RPE, RPL10A, RPL14, RPL15, RPL17, RPL18A, RPL21, RPL23, RPL29, RPL30, RPL32, RPL34, RPL36, RPL6, RPL7, RPL7A, RPL8, RPL9, RPLP0, RPLP2, RPN1, RPRD1B, RPS10, RPS11, RPS14, RPS15, RPS16, RPS17, RPS2, RPS21, RPS24, RPS27A, RPS27L, RPS28, RPS3A, RPS6, RPS7, RPS9, RPSA, RRAS, RRBP1, RRM1, RRP12, RRP9, RSF1, RSL1D1, RSRC2, RSU1, RTCB, RTF1, RTRAF, RUVBL2, RWDD1, RWDD4, S100A11, S100A12, S100A13, S100A14, S100A4, S100G, SAA4, SACM1L, SACS, SAFB, SAFB2, SAMM50, SAP18, SAPCD2, SARNP, SARS1, SART1, SAT2, SBDS, SBSN, SCARA5, SCARB2, SCFD1, SCIN, SCLY, SCN2A, SCN4A, SCO1, SCP2, SCRIB, SCRN3, SCUBE2, SCUBE3, SDC4, SDCBP, SDE2, SDHA, SDHB, SDHD, SEC13, SEC16A, SEC22B, SEC23A, SEC23B, SEC23IP, SEC24C, SEC24D, SEC31A, SEC62, SELENBP1, SELENOF, SELENOP, SEMA3C, SEMA4B, SEMA5A, SEMA7A, SEPTIN10, SEPTIN11, SEPTIN2, SEPTIN5, SEPTIN6, SEPTIN7, SEPTIN8, SEPTIN9, SERPINA1, SERPINA10, SERPINA11, SERPINA5, SERPINA6, SERPINA7, SERPINB1, SERPINB12, SERPINB13, SERPINB5, SERPINB6, SERPIND1, SERPINF1, SERPINF2, SERPING1, SERPINH1, SESN3, SETD7, SF1, SF3A2, SF3A3, SF3B1, SF3B2, SF3B3, SF3B5, SFN, SFPQ, SFRP1, SFTPB, SGTA, SH3BGRL2, SH3BGRL3, SH3D19, SH3GLB1, SH3GLB2, SH3PXD2B, SHBG, SHFL, SHTN1, SIN3A, SIPA1, SIRT2, SIRT5, SKIC2, SKIC3, SKIC8, SKP1, SLC11A2, SLC25A1, SLC25A10, SLC25A12, SLC25A24, SLC25A4, SLC3A2, SLC44A2, SLC9A1, SLMAP, SLTM, SMARCA1, SMARCA4, SMARCB1, SMARCC1, SMARCD2, SMARCE1, SMC3, SMPD1, SMPDL3A, SMPDL3B, SMS, SMTN, SMU1, SMUG1, SNAP23, SND1, SNRNP200, SNRNP40, SNRPA, SNRPA1, SNRPB, SNRPB2, SNRPC, SNRPD1, SNRPE, SNTB2, SNU13, SNW1, SNX1, SNX2, SNX3, SNX5, SNX6, SNX9, SOAT1, SOD1, SOD3, SORBS1, SORBS3, SORD, SP3, SPAG9, SPARC, SPARCL1, SPART, SPC24, SPCS3, SPINK5, SPINT1, SPINT2, SPO11, SPON1, SPP1, SPP2, SPR, SPTAN1, SPTBN2, SQOR, SQSTM1, SRA1, SRC, SRGN, SRP19, SRP54, SRP72, SRPK2, SRPRA, SRPRB, SRRM1, SRRM2, SRRT, SRSF1, SRSF3, SRSF4, SRSF5, SRSF6, SRSF7, SRSF9, SSB, SSC5D, SSH3, SSR3, ST13, ST14, STAB1, STAG1, STAM, STAMBP, STARD10, STAT1, STAT3, STAU1, STC1, STIM1, STIP1, STK24, STK38L, STMN1, STOM, STOML2, STRAP, STRN, STRN3, STUB1, STX12, STX18, STX4, STX6, STX7, STXBP1, STXBP2, SUB1, SUCLA2, SUCLG1, SULT1A1, SULT1E1, SUMO1, SUMO2, SUMO3, SUOX, SUPT6H, SVIL, SWAP70, SYCE2, SYCP3, SYNC, SYNE1, SYNE2, SYNJ2BP, SYNM, SYNPO2, SZRD1, TACC1, TAF15, TAGLN, TAGLN2, TALDO1, TARDBP, TARS1, TARS3, TATDN1, TAX1BP3, TBC1D20, TBC1D4, TBCA, TBCB, TBCC, TBCD, TBL2, TCAF2, TCEA1, TCERG1, TCOF1, TCP1, TCP11L2, TDRD9, TERF2, TES, TEX264, TF, TFG, TFRC, TG, TGFB1I1, TGFBI, TGFBR3, TGM2, THBS1, THBS2, THBS4, THNSL1, THRAP3, THTPA, THUMPD1, THY1, THYN1, TIA1, TIAL1, TIE1, TIMCC, TIMM10, TIMM8A, TIMP1, TIMP2, TIPRL, TJP1, TJP2, TKT, TLN1, TLN2, TMA7, TMCC2, TMED2, TMED9, TMEM123, TMEM132C, TMEM167A, TMEM263, TMEM87A, TMOD1, TMOD3, TMSB10, TMSB4X, TMX1, TMX3, TNC, TNFAIP8, TNPO1, TNPO3, TNS1, TNS2, TNXB, TOLLIP, TOM1, TOMM20, TOMM40, TOMM70, TOP1, TOPAZ1, TOR1AIP1, TP53RK, TPD52, TPD52L1, TPI1, TPM1, TPM2, TPM3, TPM4, TPP1, TPRKB, TPT1, TRA2A, TRA2B, TRAPPC3, TRAPPC8, TREML1, TRIM28, TRIM33, TRIM35, TRIOBP, TRIP10, TRIP11, TRIP12, TSC22D1, TSG101, TSLIG1, TSLIG3B, TSNAX, TSSK4, TST, TSTD1, TTC1, TTC38, TUBA1C, TUBA4A, TUBB, TUBB1, TUBB4B, TUBB6, TWF1, TWF2, TWSG1, TXN, TXNDC5, TXNL1, TXNRD1, U2AF1, U2AF2, U2SURP, UAP1, UBA1, UBA2, UBA3, UBA5, UBA52, UBAP2L, UBE2D2, UBE2G1, UBE2G2, UBE2H, UBE2K, UBE2L3, UBE2M, UBE2N, UBE2O, UBE2R2, UBE2V1, UBE2V2, UBE2Z, UBE4B, UBFD1, UBL5, UBL7, UBLCP1, UBR1, UBR4, UBTF, UBXN11, UBXN4, UBXN6, UCHL1, UCHL5, UFD1, UFL1, UGDH, UGP2, UGT1A1, UMPS, UNC45A, UPP1, UQCRC1, UQCRH, USO1, USP14, USP15, USP35, USP39, USP4, USP47, USP5, USP7, USP8, USP9X, UTRN, VAMP3, VAMP8, VAPA, VAPB, VARS1, VASN, VASP, VCAM1, VCAN, VCL, VCP, VIM, VKORC1, VNN1, VPS11, VPS26C, VPS35, VPS4B, VTN, VWF, WARS1, WASF2, WASHC2A, WASL, WBP2, WDFY1, WDR1, WDR18, WDR77, WDR82, WFDC2, WFS1, WTAP, WWP1, XDH, XPNPEP1, XPO1, XPO7, XRCC1, XRCC4, XRCC5, XRCC6, XRN2, YAP1, YBX3, YIPF3, YKT6, YLPM1, YME1L1, YTHDF3, YWHAB, YWHAE, YWHAG, YWHAH, YWHAZ, YY1, ZC3H13, ZC3H15, ZC3H18, ZC3H4, ZC3HAV1, ZFP91, ZFPL1, ZFR, ZNF207, ZNF326, ZNF428, ZNF706, ZPR1, ZRANB2, ZYX

Column: FSB2-39-e70951-s005.xlsx-DS4_17-Unnamed_2; FSB2-39-e70951-s005.xlsx-DS4_18-Unnamed_1
Genes (502): AAK1, ABCB9, ABCF1, ABR, ABRACL, ACAA1, ACAD9, ACBD3, ACE, ACHE, ACP1, ACSF2, ACSL4, ACSS3, ACY1, ADD1, ADGRL4, ADK, ADPRS, AEBP1, AGAP1, AGL, AGO2, AHCYL2, AIDA, AKR1A1, AKR7A2, ALDH1L1, ALPL, ALYREF, AMACR, ANXA11, ANXA4, AP1M1, AP1S1, APEH, API5, APMAP, APRT, ARF4, ARFGAP3, ARGLU1, ARHGEF1, ARPC3, ASPM, ATG16L1, ATL3, ATP1B1, ATP2A2, ATP6V1E1, AXL, BAG2, BAZ1A, BCAM, BCL2L13, BCLAF1, BLMH, BORCS6, BUB3, BZW1, CA8, CAND1, CAPNS1, CAPS, CASK, CAST, CAVIN1, CAVIN2, CAVIN3, CBFB, CBX1, CC2D1A, CCDC6, CCL2, CCT8, CD47, CD81, CD9, CDC37, CDH11, CDV3, CENPV, CFL2, CHCHD4, CHKB, CHORDC1, CLIC6, CMAS, CNBP, COL14A1, COL6A1, COMMD2, COMT, COPS2, COPS3, COPS5, COPS6, CPSF6, CPT2, CRABP1, CRIP2, CROT, CRTC1, CSTF1, CSTF3, CTBP1, CTSA, CTTN, CUL1, CUL3, CUL5, CXADR, CYBB, DAB2, DAP, DAZAP1, DCPH1, DDAH1, DDI2, DDX23, DDX28, DDX31, DDX3X, DDX6, DFFA, DIABLO, DLG1, DNAH8, DNAJA2, DNAJB4, DNAJC8, DNASE2, DOCK7, DPP4, DPY30, DSG1, DSTN, DTNA, DUSP28, EEA1, EEF1G, EGFLAM, EHD2, EIF2B2, EIF2S3, EIF3A, EIF3F, EIF3I, EIF3K, EIF3L, EIF4A2, EIF4E, EIF4G1, EIF5, EIF5B, EIPR1, ELOB, ENAH, ENOSF1, EPB41L2, EPCAM, ERBIN, ERP27, ESYT2, EXOC8, F13A1, FADD, FAM114A1, FAM120A, FAM151B, FARSB, FER, FHL1, FKBP1A, FKBP4, FLNB, FLRT2, FN3KRP, FNDC1, FOLR1, FRY, FTL, G3BP2, GAK, GALT, GAPDH, GARS1, GART, GBP1, GCN1, GFER, GFRA2, GGCT, GLUL, GMDS, GNAO1, GNAQ, GNPDA2, GOLM2, GON7, GORAB, GPX7, GSTM4, GSTT1, GTF2F2, GUSB, GXYLT1, H1-0, H1-3, H1-4, HADH, HCFC1, HDDC2, HDGFL3, HDHD2, HEXIM1, HGD, HGS, HK1, HMBS, HMGA1, HMGN5, HNRNPUL2, HP, HSPA13, HSPE1, HTRA1, HYI, IDE, IDI1, IGFBP4, IK, ILF3, IMPA1, ISLR, ITPKA, JCHAIN, KIF5B, KLK1, KPLCE, KRT36, KRT83, LAMA2, LAMA4, LAMB2, LANCL2, LBP, LLGL1, LMAN2, LMO7, LONP1, LSM4, LUC7L3, MAP2K1, MAP4, MARCKSL1, MATN2, ME2, MMP2, MPP7, MPPED2, MPRIP, MRC2, MSH6, MT-CO2, MT1A, MTA2, MTAP, MTHFD1, MUC13, MVP, MXRA8, MYBBP1A, MYL6, MYO1D, NAE1, NAGA, NAGK, NANS, NAP1L4, NDRG2, NDUFA2, NDUFB7, NDUFS6, NDUFS8, NDUFV1, NFIC, NFKB1, NIBAN1, NIF3L1, NME3, NNT, NONO, NOP16, NQO2, NRAS, NTAN1, NUCB1, NUCB2, NUCKS1, NUDT3, NUDT5, NUP37, OLFML3, PABPN1, PAICS, PAIP1, PAK2, PALLD, PALM2AKAP2, PAPLN, PARK7, PCBP2, PCMT1, PDCD4, PDHA1, PDHB, PDHX, PDZK1, PENK, PFAS, PFKP, PGAM2, PGLYRP1, PGP, PGRMC1, PGRMC2, PKD2L2, PKM, PLBD1, PLCH1, PLEC, PLXDC1, PML, PNPO, POLR2C, POLR2H, PON1, PPA1, PPA2, PPCS, PPM1A, PPP5C, PPP6C, PRKAR1A, PRKG1, PRMT1, PRODH, PRP4K, PRPSAP1, PRRC1, PSMA3, PSMA6, PSMC4, PSMC6, PSMD11, PSMD3, PSPH, PTGFRN, PTGR2, PTPRD, QARS1, QPRT, RAB18, RAB2A, RAB6A, RAB7A, RABEP1, RABIF, RALY, RANBP1, RANGAP1, RBM17, RBM25, RNASET2, RNPS1, RO60, ROCK2, RPL11, RPL14, RPL21, RPL34, RPS10, RPS15A, RPS3A, RPS4X, S100A4, S100A8, S100B, SAFB, SAMM50, SART1, SAT2, SCLY, SCRN1, SEC13, SEC16A, SEC23A, SEC31A, SEMA4B, SF3A1, SFPQ, SFRP1, SH3BGRL, SH3PXD2B, SKIC3, SLC25A10, SLC25A22, SLTM, SMARCE1, SMS, SNRNP200, SNRPB, SNRPD2, SNRPE, SNX1, SNX3, SORBS1, SORD, SPART, SPC24, SPON1, SRI, SRRM2, SRSF11, SRSF4, SRSF5, SSB, SSRP1, STAMBP, STAU1, STC1, STK24, STK38L, STOM, STRN3, STXBP2, SUB1, SUCLG1, SUGT1, SULT1A1, SUMO1, SUN2, SUSD1, SYNE1, TAPBP, TAX1BP3, TBCB, TBCC, TCEA1, TCOF1, TFG, TGFBI, TGM2, THBS1, THBS2, THRAP3, THYN1, TIA1, TKFC, TKT, TLN2, TMA7, TMED7, TMPO, TNS2, TOMM20, TOMM70, TP53BP1, TPD52L2, TPM1, TPM3, TPMT, TRIM25, TSG101, TTC38, TUBA1C, TXNDC12, TXNRD1, UBA2, UBA6, UBE2F, UBE2G2, UBE2M, UBXN7, UPF1, UQCRB, USP4, UTRN, VCAN, VDAC2, VNN1, VPS25, WDR5, YIPF3, YTHDC1, YTHDF3, ZC3H15, ZC3HAV1, ZNF207, ZRANB2, ZZEF1

Column: FSB2-39-e70951-s005.xlsx-DS4_19-Unnamed_5
Genes (339): AAK1, ABCB9, ABRACL, ACAD9, ACHE, ACSL4, ACSS3, ACTR10, ADGRL4, ADPRS, AGL, AHCYL2, AIDA, AKR1A1, AKR1B10, ALDH1L1, AP1B1, AP1S1, AP2S1, APMAP, APOM, APRT, ARF6, ARGLU1, ARHGEF1, ARHGEF12, ARL8A, ARPC3, ASPM, ATG16L1, ATG5, ATL3, ATP2A2, AXL, BCAT1, BCL2L13, BLVRB, BZW1, C4A, C8G, CA8, CAND1, CAPN1, CAPNS1, CAPRIN1, CASK, CAST, CAVIN3, CC2D1A, CCDC12, CCDC91, CCL2, CD81, CDC37, CDV3, CHCHD4, CHKB, CHORDC1, CLIC6, CLTB, CMAS, COL14A1, COL6A1, COMMD2, COPS4, COX5B, CPT2, CROT, CRPPA, CTSL, CUL1, CYBB, CYP27A1, DBN1, DCTN2, DDAH1, DDX1, DDX23, DDX28, DDX31, DDX6, DFFA, DHDH, DIABLO, DLG1, DNAH8, DNAJB4, DNAJB6, DOCK7, ECPAS, EEF1E1, EHD2, EIF2S2, EIF3I, EIF3M, EIF4A2, EIF5, EIPR1, ELOA, EML2, ENOSF1, EPB41L2, EPM2AIP1, EPRS1, ERBIN, ESYT2, EXOC8, F13A1, FABP5, FADD, FARSB, FBL, FBP1, FHL1, FLRT2, FNDC1, FRY, FTO, G3BP2, GAK, GALK1, GARS1, GART, GGPS1, GIT2, GLG1, GLO1, GNAO1, GNAQ, GNPDA1, GOLM2, GORAB, GP2, GPLD1, GPX1, GRP, GSTM4, GSTT1, GUK1, GXYLT1, H1-0, HACD3, HADH, HCFC1, HDDC2, HEXIM1, HK1, HMGN5, HNRNPAB, HNRNPH1, HNRNPUL2, HSPA13, IDI1, IFI30, IGFBP4, IMPA1, ISLR, ITPKA, JCHAIN, KRT3, KRT78, KRT83, LAMA2, LAMA4, LAMB2, LANCL2, LAP3, LBP, LIMA1, LIPG, LMNA, LONP1, LUC7L, LUC7L3, LZIC, MANF, MAP2K1, MAP4, MARCKSL1, MMP2, MMUT, MOB3A, MPPED2, MPRIP, MRC2, MSI2, MSRA, MT1A, MTA2, MTHFD1, MXRA8, MYBBP1A, MYO1D, NAGK, NDUFA9, NDUFB7, NDUFS8, NES, NFIC, NIF3L1, NME3, NNT, NOP16, NOP56, NQO1, NTAN1, NUCB1, NUP37, OLFML2A, PAAF1, PACSIN2, PAICS, PAPLN, PARN, PCMT1, PDCD4, PDE2A, PDHX, PGAM2, PGLYRP1, PGRMC1, PICALM, PITHD1, PKM, PLBD1, PLCH1, PLEC, PLXDC1, PML, PNN, POLR2C, POLR2H, PON1, PPA2, PPCS, PPL, PPP1R7, PPP3CA, PSMA3, PSMD3, PSME1, PTGFRN, PTGR2, PTPRD, PTPRM, RAB2A, RAB35, RAB7A, RAB8A, RABEP1, RABIF, RAC2, RBM17, RBM25, RIPOR2, RNPS1, RO60, RPL14, RPL37, S100B, SAFB, SAMM50, SART1, SAT2, SCLY, SCRN1, SEC13, SEC16A, SEC24C, SELENOF, SEMA3C, SEPHS1, SH3BGRL, SHMT2, SKIC3, SLC25A10, SLC25A11, SLC25A12, SMC1A, SMS, SNRNP200, SNRPD3, SNRPE, SNX6, SOD2, SPARCL1, SPART, SPC24, SPO11, SPON1, SSRP1, STAMBP, STARD10, STC1, STIP1, STK24, STK38L, STRBP, STRN3, STX7, STXBP2, SUCLG1, SUGT1, SULT1A1, SUMO1, SUSD1, SYNE1, TAX1BP3, TBCC, TBL1XR1, TGM2, THBS1, THBS2, THRAP3, THYN1, TIA1, TKT, TMA7, TMED9, TMEM119, TMOD3, TMPO, TPD52L2, TPM1, TSLIG1, TTC38, TUBA1C, TXNL1, TXNRD1, UBE2G2, UBXN7, USP4, UTRN, VASN, WDR1, WDR82, YIPF3, ZC3H18, ZRANB2

Column: FSB2-39-e70951-s005.xlsx-DS4_19-Unnamed_7
Genes (683): AAMDC, ABCF1, ACAA1, ACAA2, ACADM, ACAT1, ACAT2, ACIN1, ACO2, ACOT8, ACOX1, ACSL3, ACSL6, ACTA2, ACTG1, ACTN1, ACTN4, ACTR2, ACTRT1, ADAMTS4, ADD3, AGO2, AHSA1, AIMP1, AIMP2, AK1, AK2, AKAP8L, AKR1B1, ALAD, ALDH18A1, ALDH1A1, ALDH1A3, ALDOA, ALDOC, ALPL, ALYREF, ANKRD17, ANP32E, ANXA1, ANXA2, ANXA5, ANXA6, AOX1, AP1G1, AP2B1, APEH, API5, ARAF, ARCN1, ARF4, ARHGDIA, ARID1A, ARPC1A, ARPC1B, ARPC2, ARPC4, ARPC5, ARPC5L, ASAH1, ASB18, ASL, ATP1A1, ATP5F1A, ATP5F1B, ATP5F1D, ATP5IF1, ATP5ME, ATP5MF, ATP5PD, ATP6V1B2, ATP6V1G1, ATR, B4GAT1, BANF1, BASP1, BCAP31, BLMH, BSG, C1QBP, CAB39, CACYBP, CALML5, CALR, CALU, CANX, CAPG, CAPS, CAPZA1, CAPZB, CAT, CAVIN2, CBX3, CBX5, CCT2, CCT4, CCT5, CCT6A, CCT7, CD163, CD63, CDC42, CDC5L, CDH1, CDH19, CFAP43, CFL1, CHCHD3, CHMP4B, CKB, CLIC1, CLIC4, CLTA, CLTC, CMBL, CNBP, CNDP2, CNN3, CNOT1, CNOT12, CNP, COL4A1, COPB2, COPZ1, CORO1C, COTL1, CRELD2, CRKL, CRYBG1, CS, CSDE1, CSE1L, CSRP2, CTBP1, CTNNA1, CTSB, CTSD, CTSH, CTSL, CTSS, CTSZ, CTTN, CUL4B, CXADR, CYB5A, CYB5R3, CYFIP1, CZIB, DARS1, DBI, DCXR, DDB1, DDX41, DDX42, DDX5, DIAPH1, DLAT, DLST, DNAJA1, DNAJA2, DNAJB2, DNASE2, DNM1L, DNPEP, DPP7, DPYSL2, DR1, DSG2, DTD1, DUSP28, DUT, DYNC1I2, DYNLL2, EDF1, EEF1A1, EEF1D, EEF1G, EEF2, EGFLAM, EIF1, EIF2B5, EIF2S1, EIF3E, EIF3H, EIF3J, EIF4A1, EIF4A3, EIF4B, EIF4E, EIF5A, ELAVL1, ELOB, ELOC, ENO1, ENPP6, EPCAM, EPS8, ERH, ERP29, ERP44, ESYT1, EWSR1, EXOG, EZR, F11R, FADS2, FAF2, FAM3C, FASN, FAT1, FAU, FBLN2, FCSK, FH, FKBP11, FKBP2, FLII, FLNB, FMR1, FN1, FOLR1, FSCN1, FTH1, FUBP1, FUCA1, FUCA2, FUNDC2, FUS, G3BP1, G6PD, GAA, GABARAPL2, GALM, GATD1, GCDH, GCLM, GDI2, GLB1, GLRX3, GMDS, GMFG, GMPPB, GMPR2, GMPS, GNAI3, GNB1, GNG10, GNG11, GNG2, GNS, GOLGB1, GOT2, GPD1L, GPI, GPX3, GPX7, GRN, GSPT1, GSTP1, GUSB, H1-2, H1-3, H1-4, H2AZ2, H2BC21, HDAC1, HDLBP, HEBP1, HEXB, HMGA1, HMGB1, HMGB2, HMGCS1, HMGN1, HMOX2, HNRNPA1, HNRNPA2B1, HNRNPA3, HNRNPC, HNRNPD, HNRNPK, HNRNPM, HNRNPU, HPRT1, HSD17B1, HSP90AB1, HSP90B1, HSPA1B, HSPA4, HSPA5, HSPA6, HSPA8, HSPD1, HSPE1, HUWE1, IDE, IDH1, ILF2, IMPDH2, ING5, IPO7, ISOC1, ITGB4, JUP, KANK2, KARS1, KNG1, KPNB1, KRT18, KRT19, KRT8, KRT80, KRT85, LAMC1, LAMP1, LAMP2, LAMTOR5, LASP1, LDHA, LDHB, LGALS1, LGALS3, LGALS7, LGMN, LIN7C, LMAN2, LMNA, LMNB1, LMO7, LRP2, LRRC59, LUZP1, LY6G6C, LYPLA2, LZTFL1, MAN2B1, MAPDA, MAPK9, MARCKS, MAT2A, MBOAT2, MDH2, MFF, MID1, MIF, MIX23, MOV10, MSN, MTPN, MTREX, MYDGF, MYH9, MYL6, MYL9, MYO1B, NAE1, NAMPT, NAP1L1, NASP, NCOA5, NDUFB4, NECTIN3, NF2, NHERF1, NID2, NME2, NOAZFP, NOTCH3, NPAS2, NPC1, NPC2, NPEPPS, NPLOC4, NPM1, NSFL1C, NT5C2, NUCB2, NUCKS1, NUCLEOLIN, NUDT21, NUDT9, NUP214, NUTF2, OSTF1, OTUB1, OXSR1, P4HB, PA2G4, PABPC1, PABPC4, PAIP1, PAK2, PALLD, PARP1, PCBD1, PCBP2, PCNA, PCYT1A, PDAP1, PDCD6, PDIA3, PDIA4, PDIA6, PEBP4, PFAS, PFDN2, PFKL, PFN1, PGAM1, PGLS, PGM2, PGM3, PHGDH, PINLYP, PKD2L2, PKM, PKP2, PLA2G15, PLBD2, PLOD1, PLVAP, PPA1, PPIB, PPID, PPP1CA, PPP2R1A, PPT1, PRDX1, PRDX5, PRKAR2A, PRKCSH, PRODH, PRPF40A, PRXL2A, PSAP, PSIP1, PSMA1, PSMA4, PSMA5, PSMA6, PSMA7, PSMB10, PSMB2, PSMB3, PSMB4, PSMB5, PSMB6, PSMB7, PSMB8, PSMC2, PSMC3, PSMC4, PSMC5, PSMD1, PSMD12, PSMD13, PSMD2, PSMD4, PSMD6, PSMG2, PSPH, PTGES3, PTMA, PTPRF, PTPRU, PUDP, PYGB, QARS1, QDPR, QSOX1, RAB10, RAB11B, RAB14, RAB25, RAB2A, RAB3GAP2, RAB5B, RAC1, RACK1, RAD23A, RAD23B, RAI14, RANBP3, RAP1B, RAP1GDS1, RBBP4, RBBP7, RBM47, RBM8A, RBX1, RDX, REEP5, RFTN1, RHOA, RNF114, RPL10A, RPL11, RPL12, RPL13, RPL13A, RPL15, RPL17, RPL18, RPL18A, RPL19, RPL22, RPL23, RPL24, RPL26, RPL27, RPL28, RPL29, RPL3, RPL30, RPL32, RPL35, RPL35A, RPL36A, RPL37A, RPL38, RPL4, RPL5, RPL6, RPL7, RPL7A, RPL8, RPLP0, RPLP2, RPN2, RPS10, RPS11, RPS13, RPS14, RPS15, RPS16, RPS18, RPS19, RPS20, RPS21, RPS25, RPS27, RPS27A, RPS3, RPS4X, RPS5, RPS6, RPS7, RPS8, RPS9, RRBP1, RRM1, RTN3, RTN4, RTRAF, S100A10, S100A14, S100A16, S100G, SAP18, SAPCD2, SARNP, SCIN, SDC4, SEC23B, SEC61B, SEC62, SEMA5A, SEPTIN11, SEPTIN2, SEPTIN7, SERBP1, SET, SF3A3, SFN, SFPQ, SH3BGRL3, SIAE, SIRPA, SKP1, SLC25A3, SLC25A5, SLC25A6, SLC34A2, SMARCA5, SMARCE1, SMPDL3A, SMPDL3B, SND1, SNRPA, SNRPB2, SNRPD1, SNRPG, SNU13, SNX12, SOAT1, SOD3, SRM, SRP9, SRSF11, SRSF2, SRSF3, SRSF4, SRSF6, SRSF7, ST13, STMN1, SULT1C4, SUMO2, SUMO3, SUPT16H, TARS1, TBC1D17, TCEA1, TCP1, TF, TFRC, TGM1, THOP1, TIMM13, TIMM8A, TIMP2, TJP2, TMBIM1, TMED10, TMEM123, TMSB10, TNXB, TOMM70, TPI1, TPM3, TPMT, TPP1, TPPP, TPT1, TRIP10, TSLIG3B, TTC19, TUBA1A, TUBB, TUBB4B, TUFM, TWF2, U2AF2, UAP1, UBA52, UBAC2, UBE2K, UBE2L3, UBE2N, UBE2R2, UBE2Z, UCHL3, UFC1, UFD1, UNC119B, UQCR10, UQCRC1, UQCRC2, UQCRH, USO1, USP7, VAPB, VAT1, VDAC1, VDAC2, VIM, VIRMA, VPS25, VPS26A, VPS29, WDR1, WFDC2, XDH, YBX1, YKT6, YWHAB, YWHAE, YWHAG, YWHAH, YWHAQ, YWHAZ, ZNF326, ZNF638
